Paper: PMC2911796
Gene lists read by software from the paper's tables and supplementary files (Rummagene). Names were converted to human gene symbols, whatever the organism studied; row order is not kept.

Column: v1.xml-Table_1-Gene
Genes (7): KCNE2 NPPA SCN5A NUP155 KCNA5 KCNQ1 KCNJ2
